Source: Rummagene, which extracts columns of genes from supplementary tables. Genes are given as human symbols even where the study used another organism, and not in the table's order.

Genes (15): MAPT SLC2A13 SLC25A20 SEC61B SIK1 MBNL3 ODC1 DHTKD1 GTF2H5 TALDO1 LAMTOR4 MUC15 H2AJ PDK2 RPP25L
Column: 9066326.f1.pdf-12-STRA13

Genes (6): AP1M2 PMVK DDIT4L TMEM167B HDHD2 NINJ1
Column: 9066326.f1.pdf-17-SDHC

Genes (5): SEMA3D HOXD10 TPSAB1 NCAM1 NEFM
Column: 9066326.f1.pdf-29-RBM25

Genes (44): GLB1L2 PPARGC1A ETNK2 FTCD CCNG1 TREH ACSM5 PHYH GPHRA STRIP2 HAVCR2 SH3YL1 MTCH2 QPRT MAOB EBP ECI2 MIA2 NQO2 C1orf210 CDHR2 DLST NCEH1 SSTR2 ARG2 XYLB TM7SF2 GPR155 MYOM3 ACOX2 SUCLG2 STX3 PRDX3 KIAA1191 ZDHHC9 POLDIP2 WLS RNF128 TOM1L1 TSPAN33 TACO1 NHERF1 MTHFD1 NR1H4
Column: 9066326.f2.pdf-0-PFKFB2

Genes (8): AQP2 RNF152 HGD BHMT2 TSPAN1 CXCL14 SLCO4C1 TINAG
Column: 9066326.f2.pdf-6-LRP2

Paper: PMC11498995
